Paper: PMC4873960
Gene lists read by software from the paper's tables and supplementary files (Rummagene). Names were converted to human gene symbols, whatever the organism studied; row order is not kept.

Column: v1.xml-Table_2-Human_Gene
Genes (23): CCDC39, CCDC40, CCNO, CFAP298, DNAAF11, DNAAF19, DNAAF4, DNAAF5, DNAH11, DNAH5, DNAI1, DNAI2, DNAL1, HYDIN, MCIDAS, ODAD1, ODAD2, ODAD3, RSPH1, RSPH4A, RSPH9, SPAG1, ZMYND10

Column: v1.xml-Table_2-PCD_locus
Genes (25): CCDC39, CCDC40, CCNO, CFAP298, DNAAF1, DNAAF11, DNAAF19, DNAAF2, DNAAF3, DNAAF4, DNAAF5, DNAH11, DNAH5, DNAI1, DNAI2, DNAL1, DRC1, HYDIN, NME8, ODAD1, ODAD2, ODAD3, RSPH4A, RSPH9, ZMYND10
